Source: Rummagene, which extracts columns of genes from supplementary tables. Genes are given as human symbols even where the study used another organism, and not in the table's order.

Genes (220): APOL1 ARNT ARSA ARSB ATF4 ATF6 ATG10 ATG101 ATG12 ATG13 ATG14 ATG16L1 ATG16L2 ATG2A ATG2B ATG3 ATG4A ATG4B ATG4C ATG4D ATG5 ATG7 ATG9A ATG9B ATIC BAG1 BAG3 BAK1 BAX BCL2 BCL2L1 BECN1 BID BIRC5 BIRC6 BNIP1 BNIP3 BNIP3L CALCOCO2 CAMKK2 CANX CAPN1 CAPN10 CAPN2 CAPNS1 CASP1 CASP3 CASP4 CASP8 CCL2 CCR2 CD46 CDKN1A CDKN1B CDKN2A CFLAR CHMP2B CHMP4B CLN3 CTSB CTSD CTSL CX3CL1 CXCR4 DAPK1 DAPK2 DDIT3 DIRAS3 DLC1 DNAJB1 DNAJB9 DRAM1 EDEM1 EEF2 EEF2K EGFR EIF2AK2 EIF2AK3 EIF2S1 EIF4EBP1 EIF4G1 ERBB2 ERN1 ERO1A FADD FAS FKBP1A FKBP1B FOS FOXO1 FOXO3 GAA GABARAP GABARAPL1 GABARAPL2 GAPDH GNAI3 GOPC GRID1 GRID2 HDAC1 HDAC6 HGS HIF1A HSP90AB1 HSPA5 HSPA8 HSPB8 IFNG IKBKB IKBKE IL24 IRGM ITGA3 ITGA6 ITGB1 ITGB4 ITPR1 KIF5B KLHL24 LAMP1 LAMP2 MAP1LC3A MAP1LC3B MAP1LC3C MAP2K7 MAPK1 MAPK3 MAPK8 MAPK8IP1 MAPK9 MBTPS2 MLST8 MTMR14 MTOR MYC NAF1 NAMPT NBR1 NCKAP1 NFE2L2 NFKB1 NKX2-3 NLRC4 NPC1 NRG1 NRG2 NRG3 P4HB PARP1 PEA15 PELP1 PEX14 PEX3 PIK3C3 PIK3R4 PINK1 PPP1R15A PRKAB1 PRKAR1A PRKCD PRKCQ PRKN PTEN PTK6 RAB11A RAB1A RAB24 RAB33B RAB5A RAB7A RAC1 RACK1 RAF1 RB1 RB1CC1 RELA RGS19 RHEB RPS6KB1 RPTOR RUBCN SAR1A SERPINA1 SESN2 SH3GLB1 SIRT1 SIRT2 SPHK1 SPNS1 SQSTM1 ST13 STK11 SUPT20H TBK1 TM9SF1 TMEM74 TNFSF10 TP53 TP53INP2 TP63 TP73 TSC1 TSC2 TUSC1 ULK1 ULK2 ULK3 USP10 UVRAG VAMP3 VAMP7 VEGFA VMP1 WDFY3 WDR45 WDR45B WIPI1 WIPI2 ZFYVE1
Column: DataSheet_1.xlsx-Sheet1-AMBRA1
Caption: the transcriptome matrix, which was downloaded from the TCGA. There 232 autophagy-related genes ( **Supplementary File 1**)  Click here for additional data file

Genes (188): AMBRA1 APOL1 ARNT ARSA ARSB ATF4 ATF6 ATG10 ATG12 ATG16L1 ATG16L2 ATG2B ATG3 ATG4B ATG4C ATG4D ATG9A ATG9B BAG1 BAK1 BAX BCL2 BCL2L1 BECN1 BID BIRC5 BIRC6 BNIP1 BNIP3 BNIP3L CALCOCO2 CAMKK2 CANX CAPN1 CAPN10 CAPN2 CAPNS1 CASP1 CASP3 CASP4 CASP8 CCL2 CCR2 CD46 CDKN1B CDKN2A CFLAR CHMP2B CHMP4B CLN3 CTSB CTSD CX3CL1 CXCR4 DAPK1 DAPK2 DDIT3 DIRAS3 DLC1 DRAM1 EDEM1 EEF2 EEF2K EGFR EIF2AK2 EIF2AK3 EIF2S1 EIF4EBP1 EIF4G1 ERBB2 ERN1 FADD FAS FKBP1A FKBP1B FOS FOXO1 FOXO3 GAA GABARAP GABARAPL1 GABARAPL2 GAPDH GNAI3 GOPC GRID1 HDAC1 HDAC6 HGS HIF1A HSP90AB1 HSPA8 HSPB8 IKBKB IKBKE IL24 ITGA3 ITGA6 ITGB1 ITGB4 ITPR1 KIF5B KLHL24 LAMP1 LAMP2 MAP1LC3A MAP1LC3B MAP1LC3C MAP2K7 MAPK1 MAPK3 MAPK8 MAPK8IP1 MAPK9 MBTPS2 MLST8 MTMR14 MTOR MYC NAF1 NAMPT NBR1 NCKAP1 NFE2L2 NFKB1 NLRC4 NPC1 NRG1 NRG2 P4HB PARP1 PELP1 PEX14 PEX3 PIK3C3 PIK3R4 PINK1 PPP1R15A PRKAB1 PRKAR1A PRKCD PRKCQ PTEN PTK6 RAB11A RAB1A RAB24 RAB33B RAB5A RAB7A RAC1 RAF1 RB1 RB1CC1 RELA RGS19 RHEB RPS6KB1 RPTOR SAR1A SERPINA1 SH3GLB1 SIRT1 SIRT2 SPHK1 SPNS1 SQSTM1 ST13 STK11 TBK1 TM9SF1 TP63 TSC1 TSC2 TUSC1 ULK1 ULK2 ULK3 USP10 UVRAG VAMP3 VAMP7 VEGFA WDFY3 WDR45 WIPI1 WIPI2 ZFYVE1
Column: DataSheet_2.xlsx-Sheet1-ARGgene
Caption: were obtained from HADb, and 1,272 ARlncRNAs were identified by conducting co-expression analysis ( **Supplementary File 2**)  Click here for additional data file

Paper: PMC9798206
